Source: Rummagene, which extracts columns of genes from supplementary tables. Genes are given as human symbols even where the study used another organism, and not in the table's order.

Genes (5): FAT1, ME1, ME2, ME3, PCDHGB7
Column: 41588_2024_1823_MOESM1_ESM.pdf-19-ME8

Paper: PMC11319210
